Paper: PMC7358312
Gene lists read by software from the paper's tables and supplementary files (Rummagene). Names were converted to human gene symbols, whatever the organism studied; row order is not kept.

Column: Table_2.xlsx-Table_S2-Unnamed_1
Caption: were summarized, and their expression values were extracted from two gene lists mentioned above (**Supplementary Table S2**)  Click here for additional data file
Genes (514): IL17D CSF1R IL25 IGF1 PLXNB1 PTH2R CRIPTO XCR1 TNFAIP3 LTB NTRK3 IL18 IL2 SLIT2 CCL5 PRLR ACVR1 RETN TNFRSF17 GFRAL FZD4 WNT9A JAG1 TNFRSF8 BMPR2 CSF3R PDGFA ACVR1C FGFR3 IL2RA FGF11 CCR8 IL13RA2 IL22RA1 IL5 IL18R1 IL6 FZD2 CXCL16 TNFRSF9 LIFR TGFBR1 FGF14 BMP4 EPHA2 CCL8 TNFSF10 BMP6 ACVR2B BMPR1B VEGFA BMPER NTF3 LTA IL27 FGF16 EPHB2 EGFL7 CXCR1 GMFG EPHA5 IL17RA INHBB THPO FGF18 EDA PLXNB3 OSMR IFNAR1 TNFSF18 CCL19 CXCL9 IL1R2 IL7R FGF12 LIF EGFLAM KITLG EDNRA CEP43 KDR CCR6 IL13RA1 ROBO3 CCR4 IFNB1 IGF2R VEGFD FZD1 IL13 GFRA4 PDGFRB CCRL2 CCR9 INHBE CXCL14 TNFRSF11A ROR1 CXCL8 IL10RA FGF17 CRLF3 GFRA3 INHBA BMP7 NTF4 HGF CXCR6 ANGPTL6 SEMA3C RETNLB CX3CL1 IL17RB TGFB1I1 NTRK2 NRG3 CXCR2 FGF5 PDGFD CCL21 IL17C FGF20 IL22 IL17F SEMA3D NOTCH2 TGFBRAP1 LEPROTL1 ANGPT1 CXCL2 EDN2 SFRP4 IL1RAPL1 PTH IL20RA BDKRB2 GDF3 EPHB3 CXCR5 SLIT3 GFRA1 WNT16 FGF13 CX3CR1 SEMA3A PLXNB2 EPHA6 ADIPOQ PLXNA2 CCR3 ROBO1 EFNB3 PLXND1 DKK3 WNT5B NRG2 EDNRB INS FGF8 EFNA3 IGF2BP3 PDGFRL WNT5A WNT6 TNFRSF21 TIPE3 IL1RAPL2 GDF6 INSL5 TNFRSF13C IGF2 ACVR1B SEMA3E BMP1 IL18RAP IL11 CNTFR FGFBP1 TNFSF13B EPHB4 EPO PDGFC NRP2 FLT4 SEMA5A DKK2 SHH HDGFL1 CCN2 FGF6 ANGPTL4 FLT3 IL33 SPP1 FZD8 EPHA3 LEFTY2 SEMA4B FZD9 PDGFRA TGFBI FZD10 INSL6 FLT1 TNFRSF1A NOTCH4 SEMA3B BMP8B LEPROT EFNB1 TNFAIP6 PTH2 EPHB1 PGF IL24 TNFSF9 FGF3 WNT4 GDNF GDF2 IFNLR1 IL21R FZD5 MST1 NRTN IK TNFAIP8 FGF23 NRP1 CCL14 IFNGR1 TEK EDA2R SEMA6B WNT11 TGFB2 LTBR FGFR1 CCL28 NRG4 IL6R TNFSF12 IL17RC PLXNA1 TIE1 MIF TSLP TNFRSF25 CLCF1 IL17RD IL36R CSF2RB HDGFL3 PLXNA3 RNLS IGF2BP1 CXCR4 DKKL1 CCL24 NRGN TGFBR2 IL11RA ANGPT2 FGFR2 EDN1 ERBB4 LTBP3 BDNF TGFA IFNK SFRP5 IL1B SEMA3G TNFSF13 JAG2 ANGPTL3 WNT8A CCL2 DKK4 TIPE2 ROBO2 IL12B CXCL12 TNFRSF13B EFNA1 NGFR JAGN1 SEMA4C IL19 SEMA4G SFRP2 ACVRL1 IL6ST IL12A ERBB2 BMP3 HDGFL2 IL2RG CCR10 KNG1 IL33R IL16 SEMA6A CSF3 PLXNA4 IL21 IL3RA FZD7 CNTF IL17A TNFRSF1B NRG1 IFNE WNT7A FGF19 LRP5 GDF9 RET TNFSF14 IL4I1 CCR5 IL1R1 CCL16 CCR1 EPHA7 EFNA5 EGF TNFRSF6B NOTCH1 SEMA4D CCL1 IL17RE PTHLH CCL20 SEMA4F INSL3 CRLF2 CCR2 LEP WNT8B IFNG EPHB6 IL4 IL22RA2 ACVR2A SEMA5B CSF1 LTBP2 IL17REL CCL17 FGF1 IL2RB XCL1 IL34 IL10 CSF2 ANGPT4 IFNGR2 TNFSF8 EGFL8 CRLF1 IL15RA IL1RAP EPOR IL15 TNFRSF18 BMP8A CCL26 BMP15 TNFRSF11B MPL ANGPTL5 FGFR1OP2 GDF15 FGF22 BMP10 FGF21 FGF2 EFNA2 IGF1R EGFL6 TGFB1 CXCL13 IL12RB1 HBEGF TNFSF15 CCL4 EPHA1 GDF10 TNF GMFB ARTN IL31RA IL23A INHBC TGFBR3 HDGF IL10RB FZD3 GDF7 FGFBP3 NOTCH3 IL1A INSR TNFRSF4 IL4R INHA NODAL ANGPTL2 EFNB2 WNT10A PRL EDAR FGF4 FZD6 EGFR BMPR1A CSF2RA EDN3 IGF2BP2 LTBP4 ANGPTL8 WNT3 ROBO4 SPP2 PTH1R IL17B GDF5 FGFR4 CCR7 SFRP1 LRP6 IFNL1 SEMA4A ROR2 BMP2K LEPR IL27RA SLIT1 BMP5 WNT10B NGF IL31 PLXNC1 CXCL11 TNFSF4 IL9R TNFRSF19 IL5RA WNT3A IL9 GFRA2 IL18BP VEGFB ERBB3 PRG4 WNT7B ADIPOR1 IL20 NTRK1 ADIPOR2 CXCR3 FGF9 TNFRSF12A FGF10 TGFB3 TIPE1 EPHA10 GDF11 WNT2 TNFAIP1 IL23R OSM EPHA4 MET IL26 PSPN RYK EFNA4 CCL22 LTBP1 MST1R IFNA1 DKK1 TNFAIP2 WNT1 BDKRB1 TNFSF11 CCL11 IL7 PTCH1 FGF7 SEMA6D ANGPTL1 CCL3L1 KIT EPHA8 IFNL3 CCL25 SEMA7A WNT2B WNT9B TGFBR3L IL12RB2 BMP2 SEMA3F ANGPTL7 CXCL10 VEGFC IL20RB SEMA6C FGFRL1 CCL27 GDF1
